Paper: PMC8841745
Gene lists read by software from the paper's tables and supplementary files (Rummagene). Names were converted to human gene symbols, whatever the organism studied; row order is not kept.

Column: fmolb-09-800122.nxml--Unnamed_2
Caption: top 20 significantly dysregulated circRNAs ranked by fold change between groups are listed in **Table 1**  Top 20 significantly dysregulated circRNAs ranked by Fold Changes between KDF and NDF groupsGeneSymbolLINC01060AFF3NTN4EDIL3FBN2C1orf198TASP1LRBAATRNL1CCDC169SOD2EPSTI1PRKG2EMILIN2GREB1LGJA1TNCCOLEC12SLC39A8
Genes (18): AFF3 ATRNL1 C1orf198 CCDC169 COLEC12 EDIL3 EMILIN2 EPSTI1 FBN2 GJA1 GREB1L LRBA NTN4 PRKG2 SLC39A8 SOD2 TASP1 TNC
